Gene lists read by software from the paper's tables and supplementary files (Rummagene). Names were converted to human gene symbols, whatever the organism studied; row order is not kept.

Genes (49): GMPPA, PFKP, FBP1, GLB1, GLA, FBP2, GFUS, FPGT, GANC, GALK2, B4GALT1, HK2, HK3, HK1, AKR1B1, AKR1B10, GMDS, G6PC1, PFKFB1, PFKL, UGP2, PHPT1, MTMR2, MGAM, GALE, PMM1, MTMR1, ALDOB, G6PC2, SORD, PGM2, GCK, PFKFB2, MTMR7, TPI1, GMPPB, KHK, PFKFB4, FCSK, LALBA, GALK1, ALDOA, GALT, LCT, MTMR6, ALDOC, PFKFB3, PMM2, PFKM
Column: 12891_2021_4109_MOESM1_ESM.docx-2-MPI
Caption: database (https://www.ncbi.nlm.nih.gov/geo), we retrieved and downloaded all four IDD microarray datasets (lncRNA microarray set, GSE5608**1**)  Additional file 1: Table S1. Details with platform information, sample size, and access in studied GEO datasets. Table S2. The characteristics of IDD patients in related datasets. Table S3. The 948 metabolism-related genes/ The metabolic gene set. Table S4. The final 45 DEmRNAs (or DEGs). Table S5. The details for actual gene IDs and GO descriptions. Table S6. The details for actual gene IDs per pathway. Table S7. Expression profile

Genes (49): CPT1A, MIOX, UGT1A4, HADHB, UGDH, UGT1A1, ADH6, ACADVL, UGT2B17, CYP4A11, B4GALT2, ACADM, UGT2A3, HADHA, UGT2B15, UGT1A9, ADH7, UGT1A6, UGT1A8, ADH1B, UGT2B4, UGT2B11, GAA, UGT1A7, HADH, ALDH7A1, ALDH2, ECHS1, ACAA2, ACAT2, UGT1A5, UGT2B10, ACSL6, UGT2B28, ACADS, CYP4A22, ADH1C, ALDH9A1, UGT2B7, ACADL, ALDH1B1, UGT1A3, UGT2A1, ACAT1, UGT1A10, CPT1C, ADH4, ACADSB, ALDH3A2
Column: 12891_2021_4109_MOESM1_ESM.docx-2-PGM1

Genes (49): AMPD3, ADSL, ECI2, POLR2F, EHHADH, PRPS2, CPT1B, NME1-NME2, ACOX1, ACSL5, CANT1, GUCY2D, NME1, POLA2, POLR1D, ENPP3, AMPD1, ACAA1, POLD3, ACOX3, GCDH, POLR2H, NME6, ECI1, ADH1A, AK4, ATIC, CPT2, NME4, PNPT1, POLE3, POLR2K, NME2, POLR2L, AMPD2, AK2, POLR2J, POLR2G, NT5C2, POLR2I, ADSS2, ACSL3, PDE11A, POLR2E, AK1, ENPP1, ACSL1, XDH, ACSL4
Column: 12891_2021_4109_MOESM1_ESM.docx-2-ADH5

Genes (48): NUDT9, POLR3F, PDE1B, PDE7B, PDE6C, PDE8A, PDE1C, PDE5A, POLE, PDE6A, ADSS1, POLR3C, PDE3A, PDE2A, PRPS1, ADCY3, PDE6B, PDE9A, POLR1E, GUCY1A2, ADA, NME3, NUDT2, FHIT, PRIM1, PDE3B, PDE7A, GMPR2, PRUNE1, GMPR, POLR3G, POLD1, POLE2, NME5, PDE4B, PDE4A, ADCY1, PRIM2, ENTPD8, POLA1, PDE4D, AK5, POLD2, POLD4, ADCY2, PDE6D, GDA, ADPRM
Column: 12891_2021_4109_MOESM1_ESM.docx-2-DGUOK

Genes (47): POLE4, ADCY9, DCK, POLR3K, NT5C1A, GMPS, GART, ADCY6, POLR3B, POLR2D, IMPDH1, ADCY10, POLR2C, POLR3H, PKM, IMPDH2, GUCY1B1, ITPA, GUCY2C, ADCY7, ADCY5, POLR2J2, POLR1B, POLR2B, HPRT1, PNP, GUCY2F, ADCY8, URAD, PAPSS2, POLR3A, ADCY4, NT5M, POLR1C, PDE1A, GUCY1A1, POLR2A, RRM1, PKLR, ADK, RRM2B, ENTPD4, POLR1A, PAPSS1, AK7, GUK1, POLR2J3
Column: 12891_2021_4109_MOESM1_ESM.docx-2-PAICS

Genes (49): CMPK1, NT5E, UMPS, APRT, POLR1H, UPP2, DTYMK, TYMP, NUDT5, UPB1, ENTPD5, CDA, NME7, ENTPD3, TXNRD1, UPP1, TK1, DCTD, NPR2, TK2, ENTPD1, CAD, PFAS, RRM2, TXNRD2, DUT, ALLC, PPAT, UCK1, UCKL1, ENTPD2, CTPS1, PRPS1L1, TYMS, NT5C3A, UCK2, POLR3GL, NPR1, DPYD, ENTPD6, UPRT, CMPK2, NT5C1B, NT5C, CTPS2, PDE8B, PDE10A, DPYS, DHODH
Column: 12891_2021_4109_MOESM1_ESM.docx-2-POLR3D

Genes (49): AOC2, GAMT, GCAT, CPS1, MAOB, GAD1, ASL, NIT2, SHMT2, ASNS, GAD2, GFPT2, GLUD1, AGXT, ALAS2, ASS1, GOT1, GPT, PSAT1, AOC3, GLYCTK, MAOA, ALAS1, SHMT1, GLUD2, ACY3, GNMT, DLD, PHGDH, SRR, GLS2, GLDC, GATM, DDO, GOT2, GLS, IL4I1, ASPA, GPT2, GLUL, SDS, ALDH4A1, DMGDH, ALDH5A1, AGXT2, BHMT, PSPH, ABAT, GFPT1
Column: 12891_2021_4109_MOESM1_ESM.docx-2-AK3

Genes (49): AHCYL2, ARG2, PIPOX, AGMAT, AZIN2, ADI1, ALDH18A1, APIP, MPST, NOS1, LAP3, SRM, AHCY, NOS2, DNMT3B, AMT, DAO, P4HA1, LDHAL6A, MAT1A, ARG1, TAT, SMS, PYCR1, LDHA, DNMT3A, TRDMT1, LDHAL6B, SAT1, CTH, MTR, DNMT1, MAT2A, NOS3, LDHB, AOC1, P4HA2, CHDH, DNMT3L, CDO1, ENOPH1, LDHC, CBS, AHCYL1, MAT2B, CKMT1A, AMD1, MTAP, CKB
Column: 12891_2021_4109_MOESM1_ESM.docx-2-SARDH

Genes (49): HNMT, METTL2B, OTC, HAL, DCT, SAT2, OAT, METTL6, HDC, HGD, TRMT11, MIF, PNMT, LCMT1, ODC1, P4HA3, TYR, CNDP1, ALDH1A3, NAA80, ALDH3B2, PAH, ACY1, TYRP1, UROC1, TH, TPO, AMDHD1, COMT, FAH, DDC, PYCR2, DBH, PYCR3, PRODH2, ALDH3B1, BUD23, ALDH3A1, CKMT2, AOX1, FTCD, CKMT1B, PRODH, PRDX6, HPD, LCMT2, CKM, GSTZ1, HEMK1
Column: 12891_2021_4109_MOESM1_ESM.docx-2-NAGS

Genes (48): BAAT, ACMSD, GGT7, SEPHS2, MGST1, GSTM1, INMT, OGDHL, GSTA4, GSTT1, TPH2, AFMID, MGST3, GSTA5, OGDH, ASMT, AANAT, GGT5, PGD, MGST2, GSTO1, GSTA3, GSTP1, CYP1B1, GSTT2, AADAT, MARS2, MLYCD, CAT, WARS2, CYP1A1, CSAD, GGT1, HIBCH, HAAO, GPX6, SCLY, KMO, WARS1, TDO2, ADO, TPH1, KYNU, IDO1, GPX7, CYP1A2, SEPHS1, GGT6
Column: 12891_2021_4109_MOESM1_ESM.docx-2-IDO2

Genes (49): GSS, GBE1, OPLAH, PYGB, NANP, IDH1, GPX5, UXS1, AMY2A, GCLM, AGL, GSTO2, GSTK1, GGCT, GCLC, AMY1C, PYGL, GSTM5, AMY1A, GNPNAT1, GSR, GSTA2, TXNDC12, TREH, GNPDA2, GSTA1, IDH2, PGM2L1, GPX1, SI, GPI, GPX2, AMY1B, CYB5R3, GPX4, NANS, AMY2B, GUSB, PYGM, GSTM3, GBA3, ANPEP, GYS2, CYB5R1, G6PD, AMDHD2, GPX3, GYS1, GSTM2
Column: 12891_2021_4109_MOESM1_ESM.docx-2-GSTM4

Genes (49): GK2, PGM3, PNLIPRP2, GPAT3, DGKA, AKR1A1, DGAT1, DGKH, HEXA, AGPAT4, LCLAT1, DGKE, AGPAT1, PNLIPRP1, DGKQ, DGKB, MGLL, CMAS, AGPAT2, DGAT2, LIPC, AGK, PLPP2, PLPP3, MBOAT2, GPAT4, NAGK, DGKD, RENBP, TKFC, PNPLA3, AGPAT3, PLPP1, NPL, PNLIP, GNE, AWAT2, DGKI, CHIA, DGKG, GPAM, GK, UAP1, CHIT1, MBOAT1, GNPDA1, LIPG, DGKZ, LPL
Column: 12891_2021_4109_MOESM1_ESM.docx-2-HEXB

Genes (49): ITPKA, PIK3CB, PIKFYVE, PLCB1, PIK3C3, PLCD1, INPPL1, ISYNA1, PLCB3, PLCZ1, SYNJ2, INPP4A, CDIPT, MINPP1, INPP5J, SYNJ1, ALDH6A1, PLCG2, PIP4K2C, PLCB4, IPMK, PIK3CD, PIP5K1A, INPP4B, PIP5K1C, IMPA2, PTEN, PLCD4, GPAT2, IPPK, PIK3CA, PLCD3, PLCB2, PIK3C2A, INPP5A, IMPA1, INPP5B, PLCE1, INPP5K, PIK3C2G, ITPK1, PIK3C2B, PIP4K2A, INPP1, PLCG1, ITPKB, LIPF, PIP4K2B, PIP5K1B
Column: 12891_2021_4109_MOESM1_ESM.docx-2-CEL

Genes (48): LPCAT1, INPP5E, CHPT1, PLA2G1B, PLA2G4B, MBOAT7, GPD1, ACHE, PLA2G2C, LPCAT4, PLA2G3, PIK3CG, LPCAT3, PLA2G10, PLA2G2F, CDS2, PCYT2, PLA2G2A, PHOSPHO1, LYPLA2, PLA2G2D, PLA2G12B, LPGAT1, CHKA, PLA2G2E, PGS1, JMJD7-PLA2G4B, PTDSS2, PLA2G15, PI4KA, CDS1, GPD1L, GNPAT, CHAT, PLA2G4E, PTDSS1, ETNK1, PCYT1A, PLA2G4A, PLA2G6, PLD1, PEMT, PLA2G12A, LPCAT2, PLA2G5, ETNK2, LYPLA1, OCRL
Column: 12891_2021_4109_MOESM1_ESM.docx-2-PI4KB

Genes (49): CYP4F2, PLD2, ALOX5, EPHX2, PTGS1, PAFAH2, PAFAH1B1, CYP3A5, CYP3A7, GAL3ST1, CBR3, HPGDS, ALOX15, ALOX12, AGPS, ENPP6, CYP2C19, CBR1, CYP2B6, CYP2C8, CYP2C18, PLA2G7, CYP2U1, PTGDS, CYP2C9, PTGIS, PTGES2, LTA4H, GPD2, CYP2J2, CYP2E1, FADS2, PAFAH1B2, CYP3A4, ENPP2, CRLS1, CYP4F3, PISD, TBXAS1, LTC4S, PTGS2, LCAT, ALOX12B, CYP3A43, PAFAH1B3, PCYT1B, ALOX15B, PTGES, AKR1C3
Column: 12891_2021_4109_MOESM1_ESM.docx-2-CHKB

Genes (49): SPHK1, SMPD1, SPHK2, ACER2, NEU3, NEU1, ACYP1, HAGHL, ENPP7, HAGH, ARSA, ME1, UGT8, GALC, KDSR, ACSS2, ACYP2, GRHPR, SGPL1, GBA1, SMPD2, SGPP1, ASAH1, PCK2, NEU4, ACER1, SPTLC2, SPTLC1, B4GALT6, DEGS1, CERK, LDHD, PDHA2, ACSS1, SGMS1, ASAH2, ME2, SMPD3, SMPD4, PDHA1, UGCG, NEU2, PDHB, ME3, MDH2, ACER3, DEGS2, SGMS2, PCK1
Column: 12891_2021_4109_MOESM1_ESM.docx-2-SGPP2

Genes (48): ACP4, ACSS3, ACP2, MTHFD2L, MMUT, SUCLG1, ACOT12, ACSM1, HMGCS2, SUCLA2, ACACA, AACS, FLAD1, ACSM5, OXCT1, RFK, MCEE, PCCA, ACACB, ACO1, CS, OXCT2, PGP, ACO2, ACSM2A, GLO1, ACSM3, MDH1, ACP5, ACSM4, ACP1, ACP6, MTHFD1, HMGCL, ACP3, L2HGDH, MTHFD1L, PCCB, BDH1, NMNAT1, HYI, PC, MTHFD2, HMGCS1, HAO2, HAO1, SUCLG2, BDH2
Column: 12891_2021_4109_MOESM1_ESM.docx-2-DLAT

Genes (49): RPE65, CD38, UROS, CYP2A6, UROD, CYP2A7, NMRK1, HMOX2, NNMT, RDH10, PNPLA4, PPOX, DHRS4, FTH1, COX10, ALDH1A1, ALAD, FTMT, BLVRA, FECH, DHRS9, CYP26B1, NADSYN1, CYP26A1, QPRT, HCCS, RDH11, NMNAT2, MMAB, DHRS3, LRAT, NMNAT3, NUDT12, RDH8, CPOX, RDH16, NNT, BCO1, RETSAT, DHRS4L2, CYP26C1, ALDH1A2, CYP2A13, HMOX1, BLVRB, RDH5, NADK, RDH12, NAMPT
Column: 12891_2021_4109_MOESM1_ESM.docx-2-BST1

Genes (47): BPNT1, CA6, EPRS1, SUOX, CYP2S1, CHST12, CES1, AKR1C4, DHDH, FMO2, SULT1A2, CP, CHST11, CA9, CA5A, FMO4, CA13, CES5A, AKR1C2, CA1, SULT1A3, CA7, SULT2B1, CYP2F1, NAT2, FMO3, CHST13, CA3, CA5B, SULT1A4, CA8, HMBS, AKR1C1, SULT1A1, CYP2D6, CA4, CA12, SULT1E1, TPMT, CA2, NAT1, FMO5, EARS2, CA14, FMO1, CES2, EPHX1
Column: 12891_2021_4109_MOESM1_ESM.docx-2-COX15

Genes (24): HIF1A, PFKFB2, ARHGEF37, MYH9, B4GALT7, AQP1, MMP2, TTL, RAB14, PAPPA, TSPYL4, PLEKHA1, SDHAF2, SCIMP, SSX2IP, ELK4, LAMC1, MTUS1, KCNAB1, PREX2, CNP, HRH1, MAP1A, ZFAND2B
Column: 12891_2021_4109_MOESM1_ESM.docx-3-Gene

Genes (20): FUT4, FOS, PHF3, PKHD1, MAFB, MAPRE1, SURF1, MAPK1, SERPINA5, C1orf21, SLFN12L, VMA21, UBE2Q1, PVALB, ATRN, NTRK2, PCBP1, ANAPC13, TRADD, EMC2
Column: 12891_2021_4109_MOESM1_ESM.docx-3-Gene_1

Paper: PMC7937257
